Paper: PMC3741019
Gene lists read by software from the paper's tables and supplementary files (Rummagene). Names were converted to human gene symbols, whatever the organism studied; row order is not kept.

Column: HIP-32-257.nxml--Unnamed_0
Caption: (p = 0.0003). GABRA1 is 5% more methylated in PE (p = 0.00066; see **Tables 2**)  Differentially methylated genes in maternal leukocyte DNA from preeclampsia cases compared with normotensive controls at deliveryGRIN2BSNX19PCDHB7CXX1BEX1MLLT6MTCP1C9orf23CCL26C11orf1FGF20TMEM100GABRA1RBBP7GM2AC5orf15FTSJ3ZBP1
Genes (18): BEX1, C5orf15, CCL26, CFAP68, FGF20, FTSJ3, GABRA1, GM2A, GRIN2B, MLLT6, MTCP1, PCDHB7, RBBP7, RPP25L, RTL8C, SNX19, TMEM100, ZBP1
